Paper: PMC12098753
Source: Rummagene, which extracts columns of genes from supplementary tables. Genes are given as human symbols even where the study used another organism, and not in the table's order.

Column: 41467_2025_59727_MOESM1_ESM.pdf-0-S3
Genes (10): RPS19, RPS20, RPS15, RPS17, RPS25, RPS5, RPS21, RPS28, RPS18, RPS13
